Paper: PMC9440523
Gene lists read by software from the paper's tables and supplementary files (Rummagene). Names were converted to human gene symbols, whatever the organism studied; row order is not kept.

Column: 13148_2022_Article_1330.nxml--Unnamed_0
Caption: was used as internal standard for sample normalization. Data analysis was performed by the **2**  Primer sequences for real-time qPCRAhRCTCFFoxp3IL10CTLA-4RORγtIL-17AIL-17FGAPDH
Genes (6): IL10, CTLA4, GAPDH, CTCF, IL17F, IL17A
